Paper: PMC10105544
Source: Rummagene, which extracts columns of genes from supplementary tables. Genes are given as human symbols even where the study used another organism, and not in the table's order.

Column: 12931_2023_2408_MOESM8_ESM.xlsx-Sheet1-Unnamed_1
Caption: (P = 0.009), LUSC (P = 0.014), LIHC (P = 0.002), OV (P = 0.03**8**)  Additional file 8: Table S6. The correlation value of CENPO with the expressions of 60 immune checkpoint (ICP) genes in multiple types of cancers
Genes (60): ADORA2A, ARG1, BTLA, BTN3A1, BTN3A2, CCL5, CD27, CD274, CD276, CD28, CD40, CD40LG, CD70, CD80, CTLA4, CX3CL1, CXCL10, CXCL9, EDNRB, ENTPD1, GZMA, HAVCR2, HMGB1, ICAM1, ICOS, ICOSLG, IDO1, IFNA1, IFNA2, IFNG, IL10, IL12A, IL13, IL1A, IL1B, IL2, IL2RA, IL4, ITGB2, KIR2DL1, KIR2DL3, LAG3, PDCD1, PRF1, SELP, SLAMF7, TGFB1, TIGIT, TLR4, TNF, TNFRSF14, TNFRSF18, TNFRSF4, TNFRSF9, TNFSF4, TNFSF9, VEGFA, VEGFB, VSIR, VTCN1
